Gene lists read by software from the paper's tables and supplementary files (Rummagene). Names were converted to human gene symbols, whatever the organism studied; row order is not kept.

Genes (467): AACS, AAK1, AARS2, AASS, ABCC9, ABHD2, ABHD6, ACOT11, ACTR3, ADAM33, ADAMTS8, ADAMTSL2, ADAMTSL4, ADCY1, ADGRA3, ADGRG2, ADGRL2, ADH1A, ADH1C, ADRB2, ADSS1, AEBP1, AGO4, AGPAT5, AKAP6, AKR1B10, ALAS2, ALDH1A2, ALKBH4, ALKBH8, AMT, ANKRD1, APIP, APOBEC2, ARHGAP18, ARHGEF10L, ARHGEF17, ARID4A, ARID5B, ARX, ASB10, ASB12, ASB15, ATP1A1, ATP1B4, ATP2B2, B3GLCT, B4GALT5, BAZ1A, BCAT1, BEST3, BICD1, BMAL1, BTBD3, BTG1, CA2, CABLES1, CACNG6, CADM1, CALM2, CAMK2A, CAMTA1, CASQ1, CAV3, CCDC28B, CCDC59, CCDC88A, CCN1, CCN5, CCND2, CDH11, CDH26, CDK12, CDKN1B, CDKN3, CDNF, CHD1, CHMP1B, CHMP2B, CHPT1, CHRNA1, CHRNB1, CHRND, CHSY3, CIB2, CKS2, CLCNKA, CLIC5, CLP1, CNGB1, CNNM4, COL1A1, COL1A2, COQ10A, COQ3, CPA4, CPEB3, CPT1B, CRIM1, CROT, CRYBB2, CSNK1G2, CSRP3, CTF1, CTHRC1, CTNNA3, CTSL, CUL3, CYP1B1, CYP26B1, DCK, DCLK1, DDHD1, DDIT4L, DDX21, DLG2, DNAJA1, DUSP29, DUSP7, DYNC1I1, EAF1, ECE1, EEF2K, EFNA1, EGFLAM, EGR1, ELOVL5, ENDOD1, ENO1, ESPL1, ESR1, ESRP2, ETS2, EXOC5, EXPH5, EXTL2, EZR, FADS1, FBXO10, FBXO3, FBXO30, FBXO31, FGF9, FICD, FILIP1L, FKBP11, FOS, FRAS1, FREM2, FSCN1, FZD4, GATM, GDF15, GDI2, GJA1, GK, GLRB, GLS, GNMT, GNRH1, GOPC, GPC4, GPD1, GPR179, GPT2, GRAMD4, H1-3, H2AC6, H4C3, HACD1, HACL2, HBA2, HBB, HDAC4, HERC5, HES5, HES6, HEY2, HHATL, HIGD1B, HS6ST1, HSD3B7, HTRA3, IDUA, IER3, IMPG2, IRS1, IRX3, IRX5, ITGA10, JPH2, JUNB, KCNA5, KCNB1, KCNC4, KCNIP3, KCNJ12, KCNJ2, KCNN2, KCNN3, KCNT1, KIF1B, KIF5A, KLHDC3, KMT2E, KMT5A, KRR1, LAMB1, LATS1, LATS2, LGI1, LIPA, LIPG, LITAF, LMCD1, LOX, LPP, LRP12, LTBR, MACROH2A2, MAFB, MAGEE1, MAGEF1, MAN1A2, MAP3K10, MAP3K12, MAP7, MAPK4, MARCHF6, MARCKSL1, MAST3, MCUB, MEF2C, MEGF10, METTL3, METTL6, MGP, MICAL1, MICAL2, MLH3, MMP11, MPDZ, MPI, MRPL38, MRS2, MRTFA, MSRB3, MT1A, MT1E, MT2A, MTF2, MTHFD1L, MYC, MYH3, MYH8, MYLK2, MYOZ3, NAPA, NCALD, NCAM1, NCOA7, NEDD1, NEK6, NES, NFIL3, NFYB, NINJ1, NIPSNAP3B, NOL11, NPR3, NR2F2, NUCB2, NUP188, OFD1, OR4B1, OSBPL1A, OSBPL6, OSGEPL1, PAK1, PAPPA, PAQR3, PCDHA5, PDE1A, PDE4A, PDK4, PDZD2, PEBP4, PER3, PFKFB3, PFKFB4, PFKP, PGAM2, PHC1, PHGDH, PHLDA3, PHYHIPL, PIGU, PIGW, PIGZ, PIK3C2B, PIK3CB, PIM1, PIM2, PINK1, PITX1, PITX2, PLA1A, PLA2G2A, PLAU, PLCD3, PLCD4, PLCL2, PLVAP, PMS1, PNN, POLQ, PON3, PPFIA4, PPIL2, PPP1R16A, PPP1R3C, PPP2R3A, PRKCI, PROCR, PRPF8, PRPS2, PRRX2, PSMD10, PSMG3, PTGES3, PTGIS, PTPN3, PTTG1, PVALB, PYGB, RANBP2, RARB, RASGRP3, RBM7, RCC2, REEP1, RELN, REV3L, RHOB, RHPN2, RIC3, RILPL2, RND3, RNF144B, RNF167, RPL29, RPS21, RPS6KB2, RSPO3, SAE1, SALL3, SAMD4A, SCARA5, SCN4B, SCPEP1, SDC4, SEC24D, SELENOM, SEMA3F, SEMA4D, SEMA6C, SERPINA1, SERPINE1, SETBP1, SF3A1, SFRP1, SGCB, SHBG, SHISA2, SHROOM3, SIRT1, SLC12A2, SLC16A10, SLC16A6, SLC25A12, SLC25A21, SLC29A1, SLC2A3, SLC2A4, SLC35E4, SLC36A2, SLC37A4, SLC38A8, SLC39A14, SLC39A6, SLC43A2, SLC6A16, SLC7A5, SLCO2A1, SLFN5, SMAD6, SMYD1, SOD2, SOX18, SPIN2B, SPIRE1, SPSB1, SRI, SRPX, SSPN, ST8SIA5, STC1, STK11, SULT1A2, SYBU, SYNC, SYPL2, TCHH, TFRC, TGFB2, THBS1, THBS2, THRSP, TLE3, TMEM119, TMEM158, TMEM43, TMEM79, TMOD4, TNFRSF10A, TNFRSF6B, TNNI1, TOB1, TPI1, TPMT, TRAF3IP3, TRAK1, TRIM9, TSEN2, TSPAN33, TTC8, TTN, TUBA1B, UBLCP1, UGDH, UNC5A, UROS, USP15, USP8, VCAN, VCPIP1, VEGFC, VGLL2, VPS37B, WDR62, WDR82, WNK2, WNT4, XIRP1, XIRP2, XK, XPO4, XYLT2, YBX2, YEATS4, ZDHHC7, ZFP36L1, ZFPM2, ZNF165, ZNF3, ZNF784, ZYG11B
Column: 12864_2015_2329_MOESM2_ESM.docx-0-Downregulated_genes

Genes (89): ADH7, ALDH9A1, AMOT, APOE, ARHGEF3, ATXN1, B4GALT3, BAMBI, BHLHE22, BRD7, CACNA1A, CADM1, CALU, CAPZA2, CAPZB, CDK12, CHGA, CLDN1, CLTA, CNIH1, CNOT4, COPE, CORO1B, CSE1L, CYBRD1, EHD1, EIF3I, EXOSC4, FRS3, GPR37, GPT, GREM1, HNRNPU, IGF2BP2, JUND, KARS1, KIF13B, KIT, LSM4, MAOA, MTRF1L, MYO18A, NAA15, NLGN1, NME7, NOP56, PDCD5, PFDN6, PGAM1, PHIP, PIN1, PIP5K1B, PRKACA, PRMT1, PRMT7, PRPF8, PSMD4, PTPN11, PURA, RABEP1, RAF1, RPL26, RPLP2, RPP21, RUSC1, RUVBL1, SCYL1, SERBP1, SLC12A5, SLC39A3, SLC4A2, SMARCAL1, SNAPC4, SNX27, SOX4, SOX8, SPON1, SUB1, TAF7, TCEAL8, TDG, TOMM34, TRAPPC12, UBE2D2, VIPR1, WDR45B, WDR6, WFIKKN1, ZNHIT1
Column: 12864_2015_2329_MOESM5_ESM.docx-0-Downregulated_promoter_methylation

Paper: PMC4690320
